Paper: PMC7103762
Gene lists read by software from the paper's tables and supplementary files (Rummagene). Names were converted to human gene symbols, whatever the organism studied; row order is not kept.

Column: mmc2.xlsx-TMT_full_z-scores_txt-Unnamed_5; mmc2.xlsx-Variable_sites_analysis_zScores-Unnamed_5
Caption: target of the most dramatically UV-induced ubiquitylation event in the whole proteome (Figure S3A; **Table S2**)  Table S2. Proteome-wide Ubiquitylation Analysis at Different Time Points after UV Irradiation, Related to Figure 3An Excel file providing raw data, and fold changes, of all detected ubiquitylation sites in the proteome, in untreated WT cells and at different times after UV irradiation (20 J/m2)
Genes (961): AARS1 AASDHPPT ABCA3 ABCB1 ABCC4 ABCF3 ABHD17A ABRAXAS2 ACBD3 ACLY ACSL4 ACTR2 ADAM9 ADAR ADRM1 ADSS2 AHCY AHNAK AKR1B1 AKT2 ALDOA ALYREF AMBRA1 ANAPC5 ANAPC7 ANKRD13A ANKRD46 ANP32B ANXA2 ANXA5 ANXA6 AP1M1 AP2M1 AP2S1 APRT ARHGDIA ARHGEF17 ARIH1 ARL15 ARL6IP1 ARL8A ARL8B ARPC3 ASCC1 ASCC3 ASF1A ASXL1 ATIC ATP1A1 ATP2B1 ATR ATXN10 ATXN3 ATXN7L1 AUP1 BAG2 BAG6 BASP1 BAX BCAP31 BCCIP BCL9L BCLAF1 BIRC6 BLVRA BRAP BRAT1 BRIX1 BTF3 BTN2A1 BUB3 BUD23 BUD31 C1orf35 C5orf15 CACYBP CAD CADM1 CALCOCO2 CAND1 CAPRIN1 CAPZB CASP8AP2 CAV1 CAVIN1 CBR1 CBX1 CBX3 CBX5 CCAR1 CCAR2 CCDC124 CCDC138 CCDC50 CCT2 CCT3 CCT4 CCT5 CCT6A CCT7 CCT8 CD151 CD320 CD81 CDC123 CDC37 CDC42 CDC73 CDK1 CDK5RAP3 CDYL CENPF CEP131 CEP55 CFAP36 CFL1 CGN CHCHD6 CHERP CHIC1 CHIC2 CHMP2B CHMP4B CHORDC1 CIRBP CKAP2 CKB CLIC4 CLINT1 CLIP1 CLN3 CLNS1A CLPTM1 CLTA CLTB CMAS CMPK1 CMTM6 CNBP CNNM3 CNP COPA COPS2 COPS3 COPS7B COPZ1 CPNE3 CPSF6 CRABP2 CSDE1 CSNK1A1 CSNK2A2 CSTB CSTF2 CTNNA1 CTNND1 CTR9 CUEDC2 CUL1 CUL2 CUL5 CUL9 CYP51A1 CYRIB DAG1 DBI DCAF5 DCTN2 DCTN4 DCUN1D1 DDB1 DDB2 DDI2 DDX21 DDX24 DDX46 DDX5 DDX50 DDX56 DENR DFFA DHPS DHX9 DIAPH1 DNAJA1 DNAJA2 DNAJB1 DNAJB6 DNAJC7 DNAJC8 DNAJC9 DNMT1 DPY30 DRG1 DSTN DUSP3 DUT DYNLL1 DZIP3 EAPP ECPAS EDF1 EEF1G EEF2 EHMT1 EIF1AD EIF1AX EIF2S1 EIF2S2 EIF2S3 EIF3A EIF3B EIF3D EIF3E EIF3G EIF3H EIF3I EIF3K EIF4A1 EIF4G1 EIF4H ELAC2 ELP2 ELP3 EMC7 EMD EMG1 ENO1 EPB41L2 EPCAM EPN1 EPRS1 EPS15 EPS15L1 ERCC2 ERCC6 ERH ETF1 ETNK1 EZR FADS2 FAF1 FAF2 FAIM FANCD2 FANCI FARSB FASN FBL FDPS FEN1 FHL3 FIS1 FKBP3 FKBP4 FKBP8 FLNA FN3KRP FUBP1 FUNDC2 FXR1 GABARAP GAPDH GART GDI2 GEMIN6 GFPT1 GGA1 GGA3 GGH GIGYF2 GIPC1 GJA1 GLUL GLYR1 GMPS GNAS GNB2 GNE GNG12 GNG5 GNPDA1 GOLGA7 GOLPH3 GPAA1 GPI GPS1 GRAMD1A GRB2 GRK6 GRWD1 GTF2H5 GTF2I GTF3C4 H1-10 H1-2 H1-4 H2AC21 H2AX H2AZ1 H2BC13 H2BC26 H2BC5 H3-3A H4C1 HAT1 HBS1L HDAC2 HDGF HDLBP HEATR1 HECTD1 HERC2 HINT1 HK1 HM13 HMGA1 HMGB3 HMGCS1 HMGN1 HMGN2 HMGN3 HNRNPA0 HNRNPA1 HNRNPA2B1 HNRNPA3 HNRNPAB HNRNPC HNRNPD HNRNPDL HNRNPF HNRNPK HNRNPL HNRNPM HNRNPR HNRNPU HSD17B7 HSP90AA1 HSP90AB1 HSPA1L HSPA4 HSPA6 HSPA8 HUWE1 ICOSLG IDI1 IGF2BP1 IGF2BP2 IGF2BP3 IKBKG ILF2 ILRUN IMPDH1 IPO7 IRS4 ISYNA1 ITCH ITM2B JAK1 JPH2 JPT1 KANK2 KCTD10 KHDRBS1 KHNYN KHSRP KIF11 KIF1A KIF23 KIF5B KLC1 KLHL11 KMT5A KPNA2 KPNA6 KPNB1 KRR1 LAGE3 LARS1 LBR LDHA LDHB LEO1 LIMCH1 LLGL2 LMNA LMNB1 LMNB2 LRRC41 LRRC59 LSM2 LSS LTA4H LTBR LUC7L3 MACROH2A1 MACROH2A2 MAD2L1 MAGED1 MAGED2 MAGEE1 MAPRE1 MARCKS MARCKSL1 MARVELD2 MAT2A MATR3 MAZ MCM3 MCM4 MCM6 MCM7 MCMBP MDN1 MED16 METAP2 MFSD1 MGA MIB1 MIF MINDY2 MINDY3 MKI67 MLLT11 MORC3 MORF4L1 MOV10 MPZL1 MSMO1 MSN MTA2 MTAP MTPN MTREX MTX1 MYCBP MYH9 MYL6 MYSM1 NAA15 NACA NAP1L1 NASP NCAPG NCR3LG1 NDFIP1 NDFIP2 NDUFA1 NEDD8 NEK6 NEK7 NF2 NGLY1 NIT2 NOAZFP NOB1 NOC2L NOLC1 NONO NPDC1 NPM1 NSD2 NSFL1C NTPCR NUCKS1 NUCLEOLIN NUDC NUMA1 NUP107 NUP155 NUP85 NUP93 NUP98 OGT OLA1 OPTN OTUB1 OTUD5 OTUD7B OTULINL PA2G4 PABPC1 PABPC4 PABPN1 PAIP1 PAIP2 PAPSS2 PARP1 PCBP1 PCBP2 PCGF6 PCLAF PCLO PCM1 PCNA PDAP1 PDCD5 PDCD6IP PEG10 PELO PES1 PEX19 PEX3 PFDN2 PFDN5 PFKFB3 PFKP PFN1 PFN2 PGD PGK1 PGRMC1 PHGDH PHIP PI4K2A PIEZO1 PIK3CA PIN1 PIN4 PITPNB PKM PLEC PLEKHA7 PLOD2 PLS3 PMAIP1 PML PMM1 PNMA1 PNMA2 POLD1 POLE3 POLK POLR2A POLR2J POP7 PPDPF PPIA PPIL4 PPM1B PPM1G PPP2CA PPP2CB PPP2R2A PPP4C PRDX1 PRDX2 PRDX6 PRKAR1A PRKDC PRMT1 PRPF40A PRPF8 PRXL2B PSAT1 PSEN1 PSIP1 PSMA3 PSMA4 PSMA6 PSMA7 PSMB2 PSMB3 PSMB4 PSMB5 PSMC1 PSMC2 PSMC3 PSMC4 PSMC5 PSMC6 PSMD1 PSMD10 PSMD13 PSMD2 PSMD3 PSMD4 PSMD7 PSMD8 PSMD9 PSME2 PSME3 PSME3IP1 PSMG1 PTBP1 PTGES3 PTMA PTMS RAB11FIP5 RABEP2 RABGEF1 RABGGTB RACK1 RAD18 RAD23A RAD23B RAN RANBP1 RANBP2 RANGAP1 RARS1 RBM39 RCBTB1 RCC2 RCCD1 RCOR1 RDH11 RECQL REEP2 REEP3 REEP4 REEP5 RFC3 RFC5 RHOA RLF RNF114 RNF14 RNF167 RNF220 RNF26 RNF5 ROCK1 RP2 RPA1 RPL10 RPL10A RPL11 RPL12 RPL13 RPL14 RPL15 RPL17 RPL18 RPL18A RPL19 RPL22 RPL23A RPL24 RPL27 RPL27A RPL29 RPL3 RPL30 RPL31 RPL35 RPL35A RPL37 RPL4 RPL5 RPL6 RPL7 RPL7A RPL8 RPL9 RPLP0 RPLP2 RPN1 RPS12 RPS13 RPS14 RPS15A RPS16 RPS19 RPS2 RPS20 RPS21 RPS23 RPS25 RPS27A RPS3 RPS3A RPS4X RPS5 RPS6 RPS8 RPS9 RRM1 RTCB RTL8A RTRAF RUVBL2 RYBP S100A10 SAAL1 SAFB SALL2 SAMHD1 SAP18 SAR1A SARNP SBDS SC5D SCAMP1 SCAMP3 SCD SEC14L1 SEC22B SELENOS SEPHS1 SERBP1 SERF2 SET SETDB1 SF1 SF3B1 SF3B2 SF3B6 SFN SFPQ SFT2D2 SGTA SH3BGRL3 SH3GLB2 SHARPIN SIRT1 SKIC3 SKIC8 SKP1 SLC15A4 SLC18B1 SLC19A1 SLC1A5 SLC20A1 SLC25A5 SLC29A1 SLC2A1 SLC38A2 SLC39A7 SLC3A2 SLC6A15 SLC7A1 SLC7A2 SMARCA4 SMARCC1 SMARCC2 SMARCD1 SMARCD2 SMARCD3 SMC1A SMC2 SMC3 SMC4 SMN1 SMPD4 SMU1 SNAP23 SND1 SNF8 SNRNP200 SNRPA SNRPB SNRPB2 SNRPC SNRPE SNU13 SOD1 SPART SPC24 SPEN SPINT2 SPRTN SQLE SQSTM1 SRP14 SRP68 SRP9 SRPRA SRPRB SRSF1 SRSF3 SRSF4 SRSF6 SRSF7 SRSF9 SS18 SSB SSRP1 SSX4 STEAP3 STIP1 STMN1 STMN2 STRAP STUB1 STX4 STXBP3 STXBP4 SUB1 SUMO1 SUMO2 SUMO3 SUPT16H SUPT5H SV2A SYNCRIP TACC3 TAGLN2 TALDO1 TAP2 TARDBP TBC1D15 TBCA TBCB TCAF1 TCEAL4 TCEAL9 TCOF1 TCP1 TDP2 TFRC THOC3 TIAL1 TIPIN TIPRL TKT TLN1 TM7SF3 TM9SF3 TMA7 TMC6 TMEM147 TMEM163 TMEM230 TMEM41B TMEM59 TMUB1 TOM1 TOMM20 TOP1 TP53 TP53BP2 TPI1 TPR TPT1 TRA2B TRAFD1 TRAPPC13 TRAPPC3 TRAPPC5 TRIM28 TRIM32 TRIM39 TRIP4 TRIR TSC1 TSNAX TSPYL1 TTLL12 TUBB TXLNA TXN TYMS UBA1 UBA2 UBA52 UBA6 UBAP2L UBE2C UBE2D2 UBE2D3 UBE2E1 UBE2E3 UBE2G2 UBE2I UBE2K UBE2L3 UBE2M UBE2N UBE2O UBE2R2 UBE2S UBE2T UBE2V1 UBE2V2 UBE2W UBFD1 UBL5 UBR1 UBR2 UBXN1 UBXN7 UCHL1 UCHL5 UCK2 UFC1 UFD1 UHRF1 UIMC1 UNC45A USP1 USP10 USP11 USP13 USP14 USP20 USP24 USP25 USP34 USP36 USP38 USP48 USP5 USP7 USP9X UTP18 VAMP8 VARS1 VAT1 VCL VCP VDAC1 VDAC2 VDAC3 VIM VPS26A VPS4B VTA1 VTI1A WBP11 WDR1 WDTC1 WLS WRNIP1 WWP1 XIAP XPC XPO1 XRCC4 XRCC5 XRCC6 XRN2 YARS1 YBX1 YBX3 YEATS4 YWHAB YWHAE YWHAG YWHAQ YWHAZ YY1 ZC3H11A ZC3H15 ZCCHC3 ZFAND2B ZFYVE16 ZFYVE28 ZMPSTE24 ZMYND19 ZNF132 ZNF207 ZNF285 ZNF451 ZNF598 ZNF711 ZNFX1 ZPR1 ZSCAN16 ZUP1 ZW10

Column: mmc2.xlsx-TOP100_mostVar_zscores-Unnamed_5
Genes (80): ABCB1 ASCC1 ASCC3 ATXN10 BCL9L CBX3 CCT8 CDK1 CHORDC1 COPA CUEDC2 DDB2 DENR EAPP EIF2S1 EIF3A EIF3H EIF3K EPRS1 ERCC6 ETF1 ETNK1 FANCD2 FANCI FKBP4 GFPT1 GGH GNE H2AZ1 HDGF HECTD1 HMGN2 HNRNPK HSP90AB1 IRS4 LRRC41 MGA MORF4L1 NACA PA2G4 PARP1 PCLAF PCM1 PCNA PEG10 PHIP POLR2A PSMD3 PTMA RNF167 RNF5 RPL23A RPL24 RPL7 RPL8 RPS12 RPS2 RPS20 RPS27A RPS3 RPS6 RPS9 SGTA SKP1 SLC20A1 SMARCA4 SNRPE SRSF9 TBCA TMA7 TRIP4 UBAP2L VIM YARS1 YBX1 YBX3 YWHAB ZMYND19 ZNF711 ZUP1
